Paper: PMC1475747
Gene lists read by software from the paper's tables and supplementary files (Rummagene). Names were converted to human gene symbols, whatever the organism studied; row order is not kept.

Column: nar_34_10_3067__gkl381_Table_S1_A_all_candidates.txt--common_genes
Caption: [Supplementary Material]
Genes (493): ABCA1, ABCA12, ABCA7, ABCB9, ABCF3, ABCG4, ACACB, ACADL, ACADVL, ACOT8, ACP5, ACP7, ACSF2, ACSL3, ACSL4, ACVR1, ACVR2B, ADA, ADAM12, ADAM33, ADAM9, ADAR, ADCYAP1, ADGRE5, ADIPOQ, AGA, AGR2, ALDH1A2, ALDH3A2, ALDH5A1, ALDOB, ANGPT4, ANGPTL2, ANGPTL4, ANKHD1, ANKRD6, ANKS1A, AOX1, APCDD1, AQP10, AQP7, ARG1, ARHGAP25, ARHGEF11, ARRDC2, ASAH1, ASB2, ASH1L, ATAD2, ATIC, ATP2A2, ATP6V0A2, ATP6V1B2, AXL, B4GALT1, B4GALT3, B4GALT5, BAAT, BACH2, BARD1, BCAT2, BCL11A, BEST2, BMP10, BMP2, BMPR1A, C1QL1, C2, CACNA1A, CACNA1G, CALR, CAMKK2, CCT3, CD1C, CD59, CD74, CD93, CDC42BPB, CDH20, CDK7, CDKN2A, CEBPB, CHD3, CHD8, CHERP, CHRNA2, CHRNA4, CHRNB3, CHRNE, CHST8, CIRBP, CLCN3, CLDN1, CLDN15, CLIP1, CNP, COL1A1, COL4A3, COL5A3, COL9A3, COLGALT1, COQ7, COX7A2L, CPAMD8, CPD, CPSF1, CPVL, CPXM1, CREB1, CREG1, CRLF1, CSE1L, CTSK, CTSZ, CUBN, CXXC1, CYP27A1, CYP2A13, CYP2C8, CYP2F1, CYP46A1, CYP4F8, DAO, DBP, DCDC2, DCN, DHRS7, DHX9, DLAT, DLST, DNAH11, DNAH9, DNAJB11, DNAJC2, DNAJC5, DNMT1, DNPEP, DOCK1, DOCK11, DPAGT1, DPT, DUOX2, DVL2, EDEM1, EDN3, EFEMP1, EHHADH, EIF2AK3, ELP1, EMP3, ENPP2, ENTPD3, ENTPD5, EP400, EPHA4, ERBB2, ESR1, ETFDH, FAM107B, FBLN5, FCER1G, FGF17, FGFR2, FHL2, FKBP10, FKBP14, FKRP, FN1, FZD5, GADD45B, GALNT11, GALNT7, GALNT9, GAMT, GFUS, GIT1, GIT2, GLB1L, GLO1, GLT1D1, GNA11, GNE, GOLGA5, GPAA1, GPD2, GPI, GPR108, GPRC5B, GRIA2, GRM1, GSDME, GSR, GZMM, HARS2, HAS1, HAS2, HDAC3, HERC2, HEXB, HFE, HIBADH, HIF1A, HMCN1, HPD, HS3ST3A1, HS3ST3B1, HSPA5, HTR3A, ICAM1, IDE, IDH1, IDH3B, IFNGR1, IGF2R, IGFBP4, IK, IL4R, ILF3, INO80, INSR, ISYNA1, ITGA9, ITGAD, ITGAM, ITGB1BP1, ITPR1, IVD, JAG2, JAK1, JUP, KCNG1, KCNK13, KCNK9, KDSR, KIR2DL1, KLF2, KLK1, KLK5, KMT2A, KMT2C, LAMA4, LAMA5, LAMC1, LARS1, LDLR, LHB, LIM2, LIPC, LIPG, LMAN1, LMO2, LPL, LTBP1, LYPLA1, LYZ, LZTS1, MAN2B1, MAP3K4, MAPK7, MAPKAP1, MASP1, MATN4, MATR3, MAZ, MBD2, MCCC1, MCCC2, MCOLN1, MDC1, MDN1, ME2, MELK, MELTF, MFAP4, MIDN, MKKS, MLH1, MMP14, MNX1, MOCS1, MPDZ, MRM3, MSH2, MTHFD1, MTIF2, MXD1, MYB, MYH10, MYH3, MYH7, MYO15A, MYO1D, MYO1F, MYO9B, MYOF, NAGLU, NAV3, NAXE, NCAM1, NCLN, NCOR2, NDUFA1, NDUFAF7, NEDD8, NF1, NFATC2, NKTR, NOTCH3, NPEPPS, NR1D2, NR3C1, NR5A1, NR6A1, NUMB, NUP153, ODC1, OLFM2, OPTN, PALM, PARP2, PBX1, PCOLCE, PCSK2, PCSK4, PCSK7, PDGFRB, PDHX, PEX3, PGC, PHB1, PHYH, PITX1, PLAA, PLAGL1, PLCB4, PLCE1, PLOD3, PLPBP, PMP22, PNP, PNPLA6, POLH, POLR2A, POU2F1, PPP1R12A, PPP1R13L, PPP1R15A, PREX1, PRKAB1, PRKAR2B, PRNP, PRPF8, PRPH2, PSEN1, PSMC1, PSMC2, PTBP1, PTGS1, PTH2R, PTK2, PTPRB, PTPRD, PTPRS, QKI, QPRT, RAB27A, RAD51, RAG1, RBP4, RCN3, RDH12, REV3L, RFXANK, RHBG, RIOX2, RNASEL, ROCK2, ROS1, RYR1, SCARB1, SDC4, SDF2, SEC23B, SERPINA12, SERPINA6, SF3B1, SH3GL1, SLC19A2, SLC1A1, SLC22A13, SLC22A3, SLC22A7, SLC24A3, SLC24A5, SLC25A11, SLC25A14, SLC25A29, SLC27A2, SLC2A4, SLC35B1, SLC39A2, SLC39A3, SLC39A9, SLC45A4, SLC4A5, SLC5A11, SLC5A2, SLC6A15, SLC6A4, SLC7A11, SLC7A7, SLC8A2, SLC9A6, SLC9A8, SMAD4, SMAD7, SMARCA4, SMC2, SNAPC1, SNED1, SNX9, SORL1, SOS1, SPAST, SPATA20, SPINK5, SPTBN4, SPTBN5, SQLE, SRF, SSBP4, ST6GALNAC3, ST6GALNAC5, ST8SIA5, STARD3, STAT5A, STOM, SULF2, SUPT5H, SYNE1, TAF2, TBP, TBX19, TBX3, TBXT, TCF3, TEAD2, TFB1M, TFEB, TFRC, TG, TGFB1, TGFBI, THBS2, THOC2, TIA1, TJP3, TLL1, TM9SF1, TMED10, TMED2, TMEM91, TMTC1, TNPO1, TNPO2, TNS1, TNXB, TP53, TREH, TRPM4, TUBB6, TUFM, TULP1, TUSC3, TYROBP, UBAP1, UBE3A, UBTF, UGCG, UNC13B, UPF1, USP34, USP8, UTRN, UXS1, VEGFA, VEGFC, VIPR1, WNT6, WRN, WSB1, ZAN, ZW10

Column: gkl381.nxml--HUGO_ID
Caption: which of these genes are identified as likely candidates by our cohort of methods (**Table 5**)  Analysis of previously proposed T2D and obesity disease genes from loci studiedENSG00000104812ENSG00000169047ENSG00000142330ENSG00000160789ENSG00000197594ENSG00000101076ENSG00000111725ENSG00000131791ENSG00000118217ENSG00000181092ENSG00000169252ENSG00000188778ENSG00000116678ENSG00000113580ENSG00000111956ENSG00000110244ENSG00000130164
Genes (12): ACAA2, BCKDHA, CAT, CSF1R, ECHS1, LPL, NEU1, OAT, PGM1, PRKCSH, TGFBR2, VLDLR

Column: gkl381.nxml--Ensembl_ID
Genes (16): ADIPOQ, ADRB2, ADRB3, APOA4, ATF6, CAPN10, ENPP1, GYS1, HNF4A, IRS1, LDLR, LEPR, LMNA, NR3C1, PRKAB1, PRKAB2
